Paper: PMC13660685
Gene lists read by software from the paper's tables and supplementary files (Rummagene). Names were converted to human gene symbols, whatever the organism studied; row order is not kept.

Column: ofag625_supplementary_data.pdf-4-Unnamed_0
Genes (5): FAS, B3GAT1, CD28, CD40LG, CD69

Column: ofag625_supplementary_data.pdf-5-Unnamed_0
Genes (5): CD160, TNFRSF18, TNFRSF4, TNFRSF9, CTLA4

Column: ofag625_supplementary_data.pdf-8-CD69
Genes (6): FAS, TNFRSF18, TNFRSF4, TNFRSF9, CTLA4, CD160
